Paper: PMC12408614
Gene lists read by software from the paper's tables and supplementary files (Rummagene). Names were converted to human gene symbols, whatever the organism studied; row order is not kept.

Column: Table1.xlsx-Table_S3-Table_S3_Genes_co-expressed_with_LEF1_correlation_coefficient_R_0_8
Genes (11): FAM171A1 ABLIM1 EPHX2 TRABD2A CCR7 CD27 BACH2 RETREG1 EEIG1 FCMR LDHB

Column: Table1.xlsx-Table_S4-Unnamed_1
Genes (10): H2AC18 CD24 H2AC12 H2AC13 H1-2 H1-0 PTPRC RELB H4C6 H2BC17
